Paper: PMC7947305
Gene lists read by software from the paper's tables and supplementary files (Rummagene). Names were converted to human gene symbols, whatever the organism studied; row order is not kept.

Column: Table_1.DOCX-1-Genes
Caption: (corresponding to 358 genes) were differentially up- and down-regulated in cortex of ASD, respectively (**Supplementary Tables 1**)  Click here for additional data file
Genes (345): KIFAP3, PCSK1, IDH3B, PVALB, NEK11, CYTH2, DPP10, PAM, SLC30A5, TOMM70, RTN4IP1, SNRK, RBSN, MAGEE1, SUGP1, WDR54, PPP2R1A, SHD, CACNA2D3, ATP6AP1, UBLCP1, GGNBP2, SLC4A1AP, THAP7, RWDD2A, GOT1, TARBP1, ASB13, ANKRD29, TMEM62, ACLY, MBTPS1, VAMP1, FGF9, MTMR2, RMP64, RAB37, MPHOSPH8, PEX14, SLC30A9, NFX1, MPRIP, ARFGAP1, PARN, SNX17, ZNF696, ATG16L1, NAP1L5, MYG1, BCL11B, NSF, TERF2, USP11, EIF3B, PPP2R2B, PNKD, ENTPD3, WBP4, CABYR, UBL4A, EXTL2, VDAC3, PEF1, DIRAS1, ATRNL1, NDUFAF5, NEFH, PRC1, TRO, PCDHA5, PNMA3, CCAR2, PSMD2, DPP8, USP5, PELI3, ACBD6, STRADA, HAGH, CHCHD4, MAGED2, SEPSECS, EPHB6, NDEL1, NDUFS5, N4BP2L1, TCEA2, ADPRHL1, SYN2, ABHD14A, ZNF365, ALKBH3, SRP72, TTC13, AARSD1, CEND1, CORO2A, PNMA6A, TTC1, FTO, BSCL2, MRAP2, CDK5RAP1, CBLN2, TOX2, GPAT3, GRPEL2, CHRM1, SF3A1, ACTR1B, IPCEF1, MAP2K5, PIP4P2, TUBGCP5, DUS2, CPLX1, MAT2B, PTH2R, PRPF19, AHI1, SRA1, SCAMP5, ELMO1, LRRN3, ATP5MC1, JADE1, CCDC25, SH3GL2, ARMCX5, EXTL1, RNMT, SLITRK5, VRK1, SNCB, SLC6A15, COX7A1, STAC2, DYNLT5, RAD1, CCDC136, CUL3, SNU13, PKM, PAK1, SYT3, NSG1, ZFP2, NDUFB8, SLTM, TRMT11, RAC1, ORC5, THOC5, KCNIP4, SPARCL1, ANXA7, UCHL5, STAU2, CUTC, CS, SYT13, SEC62, DHX35, GPRASP2, SON, ABCF1, ZNF25, UQCR10, METTL13, ARMC8, ENO2, ATP1B1, MXRA7, PHKG2, GPR119, SLC22A17, HARS1, ZFYVE19, MTMR7, ICA1, ACTL6B, UQCRC1, PPME1, RAB11FIP5, GLMN, TOP2B, WBP2, E2F4, DDX41, UBE2O, ATP1A1, KLHL28, KLHDC9, ME3, COIL, CAND2, PFKP, MED6, MAPK10, DDX1, ASTE1, SDHA, EIF2AK1, STN1, LRRC47, PFKM, KCTD9, KIF17, KBTBD11, C6orf136, OXR1, FNDC4, SYT11, ATPAF1, TSPYL2, MYOZ3, NAPB, SLC35B4, EXOC3, CAPNS1, RARS1, ABCB10, ZBTB24, EXOSC9, APBA2, PGBD1, FUNDC1, NUAK1, USP34, PLPP6, TPK1, DHX30, RUSC1, AARS1, CADPS, IMP3, CELSR2, SUPT16H, KIFBP, CFAP91, VSNL1, DHPS, EPS15, ATP5F1D, ETS2, ATP6V1E1, ABCB9, CADPS2, CAAP1, HAPLN4, SLC66A2, FAR2, MRPL2, ZDHHC17, STAMBPL1, APBB3, EPB41L3, NTAQ1, ZNF425, NEFL, IDH3A, GLS2, ZNF195, PARL, POLR3C, ARHGEF4, GFRA2, B4GALT6, FAM81A, MARF1, OGDHL, ACTR6, IDH3G, NCALD, ATP5F1A, PYM1, BAG6, ARL1, RCAN2, UTP4, SLC25A12, ZNF7, HMCES, KIAA1217, STAT4, PRKAB1, ANKMY2, NFXL1, RGS7, PIAS2, RELL2, SLC25A27, ERLEC1, SCN4B, UBL7, MPP2, HYLS1, ODAD4, CPLX2, LIMK1, LCMT1, CERK, CAMK1G, DNAI7, CCNQ, PPP3CA, TNNT2, HLTF, INA, SLC33A2, COQ3, DEPDC5, KRT222, RPS6KC1, KCNAB1, ABLIM2, FIBP, GALE, VPS18, LRRC20, KLHDC2, GFM1, IQSEC1, MIGA2, COPG1, TPI1, FH, ARHGEF11, BLVRA, CPSF3, PREPL, USP13, VPS13D, KLC2, THEMIS, NEUROD6, GABRG2, RCOR3, OLA1, RAD23A, SLC6A17, PIK3R4, RNF157, PRKAA1, GMPR2

Column: Table_1.DOCX-8-Gene_Symbol
Caption: (corresponding to 358 genes) were differentially up- and down-regulated in cortex of ASD, respectively (**Supplementary Tables 1**)  Click here for additional data file
Genes (53): CDK5RAP1, CPSF3, RNF157, LIMK1, PFKM, GFRA2, SYT13, ARMC8, CERK, RAD1, PAM, FTO, GLMN, DPP8, PIK3R4, DHX35, SLITRK5, DDX1, VPS18, TPK1, THOC5, STAU2, TTC13, GFM1, ACTL6B, PPP2R2B, KCTD9, AARS1, VRK1, EXTL1, ACTR1B, PREPL, TUBGCP5, COPG1, MAPK10, PPP2R1A, EPS15, PCSK1, SLC25A12, ARHGEF4, ACLY, STAMBPL1, PGBD1, RARS1, ETS2, STAC2, EPHB6, NFXL1, PRKAA1, RGS7, SLC25A27, PPP3CA, POLR3C

Column: fpsyt-12-554621.nxml--Gene
Caption: (SLC25A12), LIM domain kinase 1 (LIMK1), and rho guanine nucleotide exchange factor 4 (ARHGEF4) (**Table 1**)  Six predicted blood-secretory proteins selected for validation in this studyRARSACTL6BARHGEF4PRKAA1SLC25A12LIMK1
Genes (6): PRKAA1, RARS1, LIMK1, SLC25A12, ARHGEF4, ACTL6B
